Paper: PMC9121099
Source: Rummagene, which extracts columns of genes from supplementary tables. Genes are given as human symbols even where the study used another organism, and not in the table's order.

Column: fimmu-13-873644.nxml--Cytokine_levels_pg_ml; Table_1.docx-2-Table_3_Cytokine_levels_pg_ml_in_PAPS_group_A_and_SAPS_group_B
Caption: [4.20 (2.61–6.91) vs. 2.60 (2.13–3.56), p=0.002] and TNF-α [3.34 (1.93–5.88) vs. 2.02 (1.48–2.46), p<0.001] (**Table 2**)  Cytokine levels (pg/ml) in APS group and heathy control groupIL-2IL-4IL-6IL-10IL-17IFN-γTNF-α
Genes (5): IL6, IL4, IL17A, IL10, IL2
